Paper: PMC11638177
Source: Rummagene, which extracts columns of genes from supplementary tables. Genes are given as human symbols even where the study used another organism, and not in the table's order.

Column: DataSheet1.pdf-0-gene
Genes (10): UGT2A3, FXYD2, ABCB4, SLC51B, CA2, ADCY4, UGT2B15, ADCY5, SLC10A2, SLC2A1
